Paper: PMC5207665
Source: Rummagene, which extracts columns of genes from supplementary tables. Genes are given as human symbols even where the study used another organism, and not in the table's order.

Column: pone.0168550.s005.xlsx-DOX_Ten-gene_Sample_Genotypes-Gene0; pone.0168550.s006.xlsx-DOX_Ten-gene_SNP_Annotations-Gene0; pone.0168550.s010.xlsx-Both_Cohorts_Final_SNPs_bases-Gene; pone.0168550.s004.xlsx-BEV_Ten-gene_SNP_Annotations-Gene0; pone.0168550.s003.xlsx-BEV_Ten-gene_Sample_Genotypes-Gene0; and 3 more
Caption: file contains the SNP strand-usage information for the genotype data in the Doxorubicin cohort (**S5 File**)  Dox Samples.DOX Ten-gene Sample Genotypes. This Excel file contains the genotype information for the 29 subjects in the Doxorubicin cohort. The genotype information consists of the alleles determined for every SNP inside the 10 target genes that were included on Illumina’s HumanOmni5-4 BeadChip.(XLSX)  Click here for additional data file
Genes (10): TEK, PECAM1, ANGPT1, FGF2, VEGFA, PDGFB, ANGPT2, KDR, MMP9, IL1A

Column: pone.0168550.s006.xlsx-DOX_Ten-gene_SNP_Annotations-Gene_s
Caption: Dox Anno.DOX Ten-gene SNP Annotations. This Excel file contains the SNP annotations for all SNPS inside the 10 target genes that were included on Illumina’s HumanOmni5-4 BeadChip for all SNPS inside the 10 target genes.(XLSX)  Click here for additional data file
Genes (7): MMP9, KDR, PECAM1, TEK, FGF2, PDGFB, IL1A

Column: pone.0168550.s004.xlsx-BEV_Ten-gene_SNP_Annotations-Gene_s
Caption: Bev Anno.BEV Ten-gene SNP Annotations. This Excel file contains the SNP annotations for all SNPS inside the 10 target genes that were included on Illumina’s HumanOmni2.5-8v1-1 BeadChip.(XLSX)  Click here for additional data file
Genes (6): IL1A, FGF2, TEK, KDR, PECAM1, MMP9
